Gene lists read by software from the paper's tables and supplementary files (Rummagene). Names were converted to human gene symbols, whatever the organism studied; row order is not kept.

Genes (8): ATF4, BAX, BCL2, DDIT3, EIF2AK3, RPS6KB1, TSC1, TSC2
Column: main.nxml-Table_1-Gene

Genes (16): AIFM3, BMP5, BOK, CDKN1A, FOXO1, FST, GRB10, IL1B, PAWR, PIK3R3, PRKCA, RAF1, RPS6KA2, SGK1, STAR, WNT16
Column: main.nxml-Table_2-Gene

Genes (512): AASS, ABCC9, ABI3BP, ABRAXAS2, ABTB2, ACAP3, ACOT11, ACOX2, ACSL3, ACSL4, ACSS3, ACTA2, ACTB, ADA, ADAMTS3, ADAMTS9, ADCY9, ADGRD2, ADH1C, ADRA2A, AGK, AIFM3, AKR1B10, ALAS1, AMN1, AMT, ANGPT2, ANGPTL4, ANK3, ANKDD1B, ANKRD9, ANP32A, ANTXR2, ANXA11, AOAH, AP5M1, APBA2, APCDD1L, APOH, APP, AQP3, ARHGAP24, ARHGAP40, ARHGAP8, ARHGDIB, ARHGEF26, ARHGEF3, ARNT2, ARRDC4, ARSI, ART4, ARVCF, ASH2L, ATAD3A, ATF3, ATP10A, ATP10D, ATP1B1, ATP7B, B3GAT1, B3GNT2, BACE2, BATF3, BHLHE41, BHMT, BICC1, BLVRA, BMP5, BNIP3, BOK, BPGM, BRDT, C1QTNF2, C7, CABLES2, CACNB4, CACNG4, CALD1, CAMSAP1, CAND1, CAPN5, CARHSP1, CASTOR1, CAVIN1, CCBE1, CCDC80, CCDC85C, CCL20, CCL4, CCL5, CCN1, CCNA1, CCNJL, CD200R1, CD44, CD82, CD83, CDCA7, CDH6, CDK14, CDK2AP1, CDKN1A, CDKN2A, CDKN2B, CFD, CHSY3, CIDEC, CLDN5, CLTA, COL12A1, COL3A1, COL5A1, COLEC12, CORIN, CORO2A, CPED1, CPNE8, CPXM2, CREB5, CREM, CRHBP, CRISPLD2, CSDC2, CSF3, CSRP2, CTBP1, CTPS1, CX3CL1, CYGB, CYP17A1, CYP24A1, CYP26B1, CYP3A7, CYP4V2, DAB2, DDHD2, DENND3, DERL3, DHRS3, DIO3, DIP2B, DIXDC1, DLL4, DNAJB4, DNM3, DRC3, DSE, DUSP16, DUSP26, DUSP8, EAF2, EDNRB, EEIG1, EFEMP1, EGR2, EGR4, ELMOD1, EMCN, EML4, ENAH, ENG, ENHO, ENPP6, EPB41L2, EPB41L4A, EPHB3, EPS8, ERG, ETS2, ETV4, EXOC5, F13A1, FAH, FAM110C, FAM13C, FAM169A, FAM43A, FANCI, FBLN5, FBN3, FGFR2, FGL1, FGL2, FKBP14, FKBP5, FMN2, FOXO1, FST, FSTL3, G0S2, GABRA3, GABRD, GADD45B, GALM, GALNT11, GAPVD1, GASK1B, GDF11, GIN1, GNLY, GNPTAB, GPC1, GRAMD1B, GRB10, GREM2, GULP1, HECW1, HEG1, HHIPL2, HIC1, HLCS, HMGCS1, HMOX1, HORMAD2, HSDL1, HTR1B, HTR3A, ICOSLG, ID4, IGSF3, IGSF9B, IKBKE, IL11, IL13RA1, IL13RA2, IL18, IL18R1, IL1B, IL2RA, IL34, IL4I1, IL6, IL7, INPP4A, INSIG2, IQGAP2, IRF1, IRF7, ISYNA1, ITGA11, ITGA6, ITPRIP, JCAD, JUND, KCNC1, KCNE4, KCNK2, KCNK5, KCNT1, KIF1A, KIF25, KIF26B, KLF15, KLHL25, KRT19, LANCL3, LHFPL5, LIF, LIPA, LIPG, LMCD1, LMO7, LMOD1, LONRF3, LPGAT1, LRATD2, LRFN3, LRFN5, LRRC40, LRRC7, LRRC75A, LRRN4, LSM1, LYZ, MAMDC2, MAOB, MARK3, MBNL2, MC2R, MCC, MCTP1, MDFIC, MET, MGP, MIMS2, MMD, MMP1, MMP9, MPP2, MTSS1, MXRA5, MYB, MYL9, MYLK, MYO1B, MYOCD, MYORG, NBL1, NCAPG, NCEH1, NEBL, NEK2, NES, NET1, NEURL1, NFKBIA, NFKBIZ, NID1, NOG, NPAS4, NPL, NPNT, NPR3, NPTX2, NR4A3, NSMF, NUAK2, NWD2, OBSCN, ODC1, OPN3, OPTN, OSBPL8, OTOGL, P2RY1, PAPSS2, PARP14, PARP8, PARVB, PAWR, PCK1, PCLO, PCMTD1, PDE10A, PDE4B, PDE5A, PDGFB, PDGFD, PDLIM3, PDLIM5, PFKFB3, PHLDA2, PHTF2, PHYH, PIK3R3, PIP5K1B, PIWIL1, PLAT, PLEKHF1, PLXND1, PMAIP1, PPIP5K2, PPP1R12B, PRKCA, PROK2, PROM1, PSIP1, PTCH2, PTGFR, PTPRA, PTPRS, RAB11FIP4, RAB26, RAB9A, RAF1, RASGEF1A, RASGRP1, RASGRP3, RASSF1, RASSF5, RBBP8, RBMS3, RDH10, RELN, RFTN1, RGCC, RGS16, RGS8, RHOU, RIF1, RIMBP2, RLN1, RNF19B, RPL22L1, RPS6KA2, RSPO3, RTTN, RUFY1, RXRG, SCEL, SCUBE1, SDC1, SELENBP1, SEMA3A, SEMA4B, SEMA5B, SGK1, SGK3, SH2D3C, SH2D4A, SH3BP4, SHANK2, SHC4, SHISA8, SHISAL1, SIK1, SLC11A2, SLC12A8, SLC15A1, SLC20A1, SLC22A2, SLC22A23, SLC22A5, SLC38A6, SLC39A6, SLC39A8, SLC43A3, SLC5A11, SLC6A17, SLC8A1, SLC9A7, SLCO2A1, SLIT3, SMAD6, SMAD9, SMARCD3, SMIM11, SMOC2, SMYD1, SNAI1, SPATA13, SPECC1, SPP1, SPRY4, SPSB4, SRPK2, ST3GAL5, ST3GAL6, ST6GAL1, ST6GAL2, STAR, STC2, STXBP3, STXBP4, SUV39H2, SVEP1, SWAP70, SYNC, SYNE1, SYNPO2, TACC1, TAGLN, TAPT1, TBC1D4, TBCK, TDRD1, TF, TGFB2, THBD, TLR7, TMEM132D, TMEM198, TMEM52B, TMSB4X, TMT1A, TMTC1, TNFAIP2, TNFAIP3, TNFAIP6, TNFAIP8, TNFRSF21, TNFRSF6B, TNFSF10, TNFSF13B, TNFSF4, TNIP1, TNN, TPCN2, TPTE2, TRAF3, TRIM2, TRIM9, TSPAN2, TSPAN7, TWIST1, TYRO3, UAP1, UBASH3B, UNC5C, UNC5D, USP40, VAMP7, VAV2, VGLL3, VIPR2, VOPP1, VSTM4, VTN, VWA1, VWC2L, WDR76, WNK2, WNT16, XK, ZC3H7B, ZDHHC20, ZDHHC6, ZDHHC7, ZFP36L2, ZFPM2, ZMYND8, ZNF521
Column: mmc1.xlsx-Sheet1-GeneSymbol

Paper: PMC11040121
